Paper: PMC9290677
Gene lists read by software from the paper's tables and supplementary files (Rummagene). Names were converted to human gene symbols, whatever the organism studied; row order is not kept.

Column: Table_4.xls-Sheet1-gene
Caption: Click here for additional data file
Genes (1139): SNX22, IGLL5, TFF1, PLD4, DISC1, CD7, TBC1D9, CCNO, PMEPA1, GATM, HCK, FOXJ1, KIF18B, CD28, OXCT1, CENPA, CDCA7, DGKI, LRRC14B, GPR4, CCL22, LIG1, HLA-DPA1, KCNIP1, CTLA4, NCR3, GNG7, DCN, IRF1, COL6A2, FN1, INO80C, BIRC3, SOX11, EPHA1, TNFAIP3, CXCL9, ZNF692, THEMIS2, LINGO1, P2RY10, EGR3, CDK18, MAP9, ICOS, GRB7, BCL7A, ANO5, ADGRL4, ULBP2, KIF26B, DUSP15, FLI1, EFNA1, MTHFD2, DDX41, IL12RB2, ST3GAL4, APOL6, FCGR2A, PNPLA7, C1QC, ARHGEF39, VEGFA, APBA2, TNFRSF17, IRF9, CCDC88A, CSF3R, NME3, DOCK10, PLA2G4A, SYNE4, APOLD1, LGALS9, TPSB2, AQP9, PABPC1L, GREM1, CLEC5A, SORL1, LDLRAD3, SIGLEC14, CD109, SH2D1B, TLCD1, VSIG4, PILRA, AGAP6, CCNB2, HSPB7, FSCN1, PLXNC1, ITGB2, LAPTM5, RUNX2, EVI2A, FOXM1, SLC22A4, LAG3, GLIPR1, FCRL3, GAPDH, LSP1, ASB2, CD40LG, APOO, IL16, CA8, ACAP1, IL32, OXGR1, ADAM12, PDGFRA, VASH1, NADSYN1, CD300A, LY96, CTSE, HEPACAM2, KLHL21, TPSAB1, SPC25, PPP1R3C, BTN3A2, LAMP3, PFN2, EDN1, ABCG2, INSYN1, PAQR4, CDC6, LCP2, CAPN12, MELTF, GPR18, FANCA, CYBB, BCL2L10, HLA-G, GPR171, NBPF15, YEATS2, CD6, TMEM145, MET, HLA-DOB, STX4, SERPINE2, FAM171A2, SLC25A35, ZP3, TAPBP, HRH2, FBLN1, GALNT16, RAD51AP1, CRTAM, CREB5, CD86, LAPTM4B, BIRC7, TIMD4, GLDN, CRYBB1, WIPF1, SIRPB1, JUP, CDC45, SLC15A4, NOS2, PILRB, TMEM255B, CCL20, NPIPB15, INSR, CYP1B1, NNT, DGKH, PARVB, GLYATL2, ZAP70, CLEC14A, RASSF5, CCL18, PPARGC1A, ALOX5, PLAU, CCL4, PLIN5, P4HB, CYP4F3, AXIN2, KCNK9, NEDD4L, CDCA8, MELK, ACADM, SLC29A2, CD48, ECSCR, SLC15A2, GPRC5B, GAB3, SHC1, CD8B, CHTF18, ZNF395, CPNE5, EME2, WFIKKN1, POLE2, TSC22D3, GPR174, SLFN13, HLA-DQB1, RGS1, ITK, IL10RB, CD3E, ADAMTS2, HLA-A, C1S, OGDHL, TNFRSF18, TNFRSF1B, FANCI, ITGAX, TAL1, PADI3, CCDC102B, SYCE1L, FBXL8, EPHB3, BST2, PRELP, EGR2, HUNK, BMPR1B, CD52, GRB10, CAV1, DMRT2, CLK4, PRELID3A, SARDH, GABRD, CD53, ISG15, SBK1, CTSV, VEPH1, GFI1, FABP6, NETO2, SLC11A1, CD300LB, FRY, PLEKHO2, CSPG4, TMEM156, COL14A1, NUF2, P2RY13, TNK2, GATA2, GIMAP5, MEST, GALNT14, SLC15A3, CD37, ITGAM, KIF13B, UBE2L6, MATN2, NUSAP1, HPGD, DTL, C1R, FAM222A, PSMB8, ADAM28, HLA-B, ACHE, COL5A2, SLC25A37, PDGFRL, QRFPR, HSD11B2, FABP1, TRAT1, EOMES, GZMB, XRCC3, C1QL1, IGSF6, TYROBP, STRA8, KCNF1, BIRC5, SLC2A1, NAALADL2, TUBA3E, BHLHE41, KIFC2, HLA-DRA, FABP5, SPON2, SCX, SEMA4A, GDF6, CCDC57, PODXL, DLL4, GAL3ST4, BIK, THBS4, TNFSF9, ABCB4, DOCK2, CST7, AMT, AOX1, CDT1, CD84, NMB, MXD3, HLA-DMA, AEN, VGLL1, TLR7, CXCL11, MND1, CPA3, SLC16A3, DOCK6, PNMA3, CKAP2L, BUB1, SLA, CCR1, EEIG1, CD27, CD2, MASP1, DLGAP5, EDA2R, COL26A1, CAT, IL2RA, LRRC25, OSM, CD180, GOLGA7B, NPTX2, LILRA4, IL2RB, FLT4, ABCD1, TCF19, CNTN3, FPR3, MYO1F, KCNJ15, TMEM140, VSIR, HECW2, GPNMB, TTK, ADGRE2, IL34, DACH1, THBS2, P2RY2, TREM2, HSD17B3, ATP6V1B1, PTPN7, MMP9, PBK, MCOLN3, SFXN3, CALCA, CDHR1, RARA, FOXP3, MYEOV, DEGS2, RIPOR2, CORO7, IGFLR1, IRF8, RASA3, BIN2, GINS2, FBXO17, HCAR1, RASSF4, TYMS, ORM1, C1orf54, OAS2, TOP2A, CYP27B1, FCGR3A, FPR1, MAPK15, C5AR1, HAVCR1, ENPP3, KIF2C, ACAN, CHST15, CXCL5, ICAM3, CD68, KLF5, AFF3, MEF2C, COL23A1, POU2F2, VIM, GMDS, TEK, CDKN2A, TMEM116, CD70, GZMM, KLHL17, COL3A1, MZB1, DGKA, RAB15, LYZ, RCSD1, PBX4, KNTC1, IDO1, CD101, CD33, SH2D1A, AKR1C1, CENPM, GAS2L3, IL3RA, MYO1G, SMCO3, S100A9, CD244, TRAF1, CDH2, PTPRC, KIF20A, MYO7A, CHI3L2, B2M, DTX1, CFP, PTGDR, LILRB5, UBASH3A, TYMP, C3AR1, KLRB1, SELE, S100A12, DDX11, NXPH4, SPINK1, TNFRSF9, SIRPA, ATP6V0D2, RAD54L, FSTL1, SCNN1D, CENPH, PPM1F, FBXL6, MC1R, FDFT1, IFI44, NKG7, FATE1, HLA-DQA2, SLC12A1, CD36, CD74, CCNA2, TMEM132A, PLA2G4C, ANO9, LTA, BLNK, IBSP, PLA2G4F, PRF1, ANKRD9, ADAP2, FERMT1, ST8SIA4, IRX3, CD14, EMP3, CDC20, RNF207, ATP6V1A, MOB1B, DHRS11, ANGPTL2, BEST1, LST1, LY86, MS4A6A, HS3ST2, SLC7A7, UNC5A, SIGLEC1, FAM111B, CEL, F2RL3, KCNN1, TIGIT, GOLGA8B, HSPA6, TRIP13, TENM1, GDPD5, IL7R, CCR10, NCKAP1L, IL7, IL4I1, ALDH1A2, PLEKHG3, PLK1, ADGRE5, TUBA3D, LILRA5, PDCD1LG2, LPIN3, EIF4A1, TFPI, IFI30, TRAF2, SMIM10L2B, CARD9, HCLS1, CCL23, IQGAP3, ATP6V1C2, FBLN5, PACRG, NR4A2, IFI16, CSF2RA, FCMR, CH25H, STAG3, LOX, SLAMF1, HAPLN3, NDRG1, STPG3, ASPM, CLEC9A, CSF1, CD3D, SCN9A, CCL5, MAN1A1, GJB1, GPR65, PFKP, PNMA2, PGF, CXCL10, NRBP2, ALKBH6, EGLN3, ANOS1, CDKN3, DNASE1, NOL3, MAP7D2, CHIT1, FBXL16, PGGHG, MESP1, MKI67, CLCNKB, COL4A4, CARD11, CORO1A, ISG20, PNCK, PRLR, PRAME, RUBCNL, SLC16A7, LMNB1, C1QA, BARX2, IGLON5, UCN, TREM1, HRH1, ATP6V1H, BCL11B, CCND2, PRRX2, CD247, EPOP, TTYH3, MICB, NPEPL1, SPC24, FAM78B, NLRP3, PECAM1, ERBB2, PPM1H, CDCA5, HILPDA, CXCR3, ENTPD1, FGF7, COL6A3, MYO15B, SIRPG, CLEC7A, MAP4K1, CDH1, IKBIP, NLGN1, SHANK3, SEMA6B, STAB1, LUM, CXCR6, TFAP2B, ATP5F1A, EAF2, NR2E1, RNF43, SCNN1A, TFCP2L1, ELMO1, C1QL4, MXRA8, PFKFB4, YBX2, LILRA1, MARCO, FYB1, PLEKHB1, GZMA, HLA-DMB, STEAP4, COL6A1, MS4A7, CD200, E2F1, SEC61G, JAG2, AIM2, TAGLN3, HJURP, BMX, P4HA1, NOX4, ARHGAP26, DNM1, ATAD5, PLEK, GPX2, S1PR5, CPVL, DOC2A, EXOSC5, THEMIS, FAM3B, TACSTD2, METTL27, CENPF, XCL2, TROAP, PLAUR, RGCC, KDR, DPEP2, CD40, HIGD1A, CPT1B, TNFSF15, TRIM59, CDH24, IGFBP3, DENND1B, UHRF1, PIM2, GZMH, PDXK, DYSF, SULF1, LARS2, FCER1G, HLA-DRB1, PSTPIP1, POGLUT2, ETS1, DGKZ, RASGRP3, HES4, IL18RAP, RAB11FIP4, VWA5A, LIPA, CD5, RBCK1, DIPK2B, OIP5, GPR27, SEZ6L2, PXK, ALDH1B1, SELP, CEP55, CENPK, APOD, IGF2BP2, ANXA4, LPAR5, PRR16, ENPP1, CTSZ, LTB, SCGN, CD93, TAP1, VCAN, PRC1, NCF1, PLOD3, BCAT1, RHEBL1, TNFAIP6, CCDC18, LILRB2, DNA2, AXL, CADM1, METTL26, CD207, AQP3, GPR183, SIT1, SKA3, OLFML2B, IFI44L, MCM5, PTGS2, HK3, C3, TBC1D4, ZNF320, GAL3ST1, MSC, LYPD6B, PLA2G2D, CCN2, KIFC1, CDCA3, PCLAF, RUNX3, SIGLEC8, FGR, NDC80, PLIN2, SIGLEC9, CD79A, FCRL6, TAGAP, PSAT1, NCAPH, COL4A1, SCG5, GPRIN1, TNFRSF11B, TNFAIP2, EGFR, STC2, CA4, FCGR1A, NPDC1, IFNG, NRP2, PAQR5, LGALS1, GK, UBD, LAIR1, EZH2, RCN3, HPCA, UCHL1, CDH5, AFAP1L2, PLA1A, CD8A, LILRA2, PLVAP, GPC3, GPT2, GFOD1, IL4R, KLHL3, CHL1, CLEC2D, SEMA3F, MSH5, C1orf162, B3GNT4, GZMK, ARHGAP25, NR4A3, HVCN1, DIRAS2, MNDA, MMP25, GPM6B, APLN, ARHGAP11A, NUDT1, MSR1, CD163, CTSW, KRABD3, SCIN, PIWIL4, ALDOA, FCGR2B, MZT2A, COL5A3, GASK1B, PCDHB2, BMP6, NID2, CD72, GRAP2, SELPLG, DDX39A, DNAJC12, MYO10, AP3S1, TM6SF1, AKNA, KIF4A, CRIP3, TBXAS1, TRAF3IP3, SCGB1D2, CD69, RHBG, SLC6A3, TNFRSF4, VGLL3, SKA1, OR51E1, SEMA3B, GRM8, CHEK2, PDK1, PPFIA4, SVEP1, HMMR, AIF1, KIF18A, JCHAIN, LILRB4, KCNE3, EBF2, NT5DC3, SIGLEC10, FGFBP2, CDCA2, STAT4, CLEC1A, APOC1, TRADD, APOBEC3G, EBI3, LRG1, ADGRE1, PYHIN1, SERPINA1, BSND, CCR5, ARHGAP22, PLA2G7, DIRAS1, ASF1B, LILRA6, SLC1A3, SCG2, LDHA, CD22, MS4A2, HSPB6, QTRT1, UQCRFS1, BBC3, FCGR3B, SLC39A14, IKZF1, DNAH11, CLEC4A, NCF2, RAB42, ARHGEF1, RRM2, F12, SLC33A2, GLRB, GTSE1, FASLG, TRPV2, CCL4L2, SLC18A2, EVI2B, NRXN3, GNLY, CD96, LOXL4, GBP2, WNT7B, FBXO41, CA9, KISS1R, CPNE7, SRL, BUB1B, FCN1, UQCRC1, TGM2, ANO7, BCL2A1, ANLN, FRK, SPN, ACAD8, PLXNA3, SLC16A6, CD4, PCGF1, TBC1D24, FGF9, ATP1A1, PTGDS, ANK1, ASPHD1, DSCC1, TNFSF8, CD300E, SASH3, ALOX5AP, TACC3, RASGRP2, PCDHB16, GDF15, TRAF3IP2, VWF, CLDN11, HSF4, AVPR1B, P2RY14, EYA2, PLAC9, THOC6, TNFSF14, DNAJB13, PAQR6, LCK, MTCP1, CLCN5, TBX21, PLEKHG4, PRR11, CCR2, ADORA1, SPAG4, CSF1R, COL9A2, EPHB2, CD1D, ARID5A, MYO3A, YJEFN3, PRKCQ, AFAP1L1, MYBL2, DEPP1, ZNF205, ADAM8, TMEM213, COL1A2, ITGAL, MFAP3L, NOD2, SLC17A9, CCND1, XCL1, CD38, MYC, CRACR2B, SLAMF8, CD3G, GLDC, PDCD1, AURKB, HIBCH, RARRES2, DOC2B, EMCN, CDH4, PYCR1, CSTA, GNAI1, SORCS3, HOXB5, ARHGAP15, MALL, IRF7, HOXB9, RPS6KL1, IL33R, IL18R1, PLCB4, SNORC, HLA-DPB1, MMP16, TLR2, GM2A, NEK2, RAP1GAP, HLA-C, SOSTDC1, GGH, VNN2, ATAD3B, ITGA4, SEPTIN5, KSR1, B4GALNT1, SLC7A8, FAP, SLC22A15, LEF1, C1QB, ST6GALNAC2, NTS, TEDC1, ENO2, CXCL13, ANGPT2, FOXI1, CXCL12, IL21R, PTCHD4, GATA3, TLR8, SLCO2B1, PRAP1, VCAM1, EGFL7, KLHL14, TTC39A, C1QTNF6, CYP4F2, L1CAM, PPP1R35, NFE2L3, ATP5F1B, OAS1, TNFRSF25, BTN2A2, CD248, RNASE6, UBE2C, FOLH1, MME, F8, PRR7, TUBB2B, CCDC74A, TPX2, MIF, MDK, LRFN1, IRF4, DPT, CCR7, NCAPG, BCL6B, SNRPN, ZNF90, SP140, SLC29A4, HOXA4, ESM1, STK32A, HAVCR2, FDX1, PCDHB8, RPS2, MS4A4A, CLEC2B, CD300LF, ENGASE, SERPINF1, TOX, SPOCK2, SCARA3, CDK5R1, TRIM9, MAL, DLX5, SEC31B, PIMREG, HLA-DQA1, RNASE2, TMEM178A, GOLGA8A, TRPM2, LAIR2, A4GNT, PTAFR, MYBL1, COL1A1, ADAMDEC1
